Paper: PMC11961606
Source: Rummagene, which extracts columns of genes from supplementary tables. Genes are given as human symbols even where the study used another organism, and not in the table's order.

Column: 41467_2025_58467_MOESM4_ESM.xlsx-Supplementary_Fig_1a-Unnamed_2; 41467_2025_58467_MOESM4_ESM.xlsx-Supplementary_Fig_1c-Unnamed_2; 41467_2025_58467_MOESM4_ESM.xlsx-Supplementary_Fig_1d-Unnamed_2; 41467_2025_58467_MOESM4_ESM.xlsx-Supplementary_Fig_1g-Unnamed_2
Genes (5): KRT10 KRT14 KRT15 KRT3 KRT9

Column: 41467_2025_58467_MOESM4_ESM.xlsx-Supplementary_Fig_1f-Unnamed_3; 41467_2025_58467_MOESM4_ESM.xlsx-Supplementary_Fig_1i-Unnamed_3
Genes (5): KLF10 KLF14 KLF15 KLF3 KLF9
